Paper: PMC1899102
Gene lists read by software from the paper's tables and supplementary files (Rummagene). Names were converted to human gene symbols, whatever the organism studied; row order is not kept.

Column: gkl1041.nxml--TF
Caption: The detailed distribution of the target promoters and the target genes is listed in **Table 2**  Number of curated target promoters/genes for the 36 TF familiesAP1AP2ARATFBCLBRCACEBPCREBE2FEGRELKERERGETSFLI1GLIHIFHLFHOXLEFMYBMYCNFIOCTp53PAXPPARPRRARRELSMADSPSTATTAL1USFWT1
Genes (19): AR CEBPA CREB1 ERG FLI1 GLI1 GTF3A HLF JUN MYB MYC NFIC PLXNA2 PPARA REL SOAT1 TAL1 TFF2 WT1
